Paper: PMC9281170 (part 7 of 10)
Gene lists read by software from the paper's tables and supplementary files (Rummagene). Names were converted to human gene symbols, whatever the organism studied; row order is not kept.

Column: 12859_2022_4817_MOESM4_ESM.xlsx-Wilcox_prog-Unnamed_0; 12859_2022_4817_MOESM4_ESM.xlsx-Ttest_prog-Unnamed_0; 12859_2022_4817_MOESM4_ESM.xlsx-MAST_prog-Unnamed_0; 12859_2022_4817_MOESM4_ESM.xlsx-LR_prog-Unnamed_0; 12859_2022_4817_MOESM4_ESM.xlsx-ROC_prog-Unnamed_0
Caption: each cell type and data set are provided in Additional files 1, 2, 3, **4**  Additional file 4: Results of markers detection for HCA-BM dataset with sc2marker and other competing methods
Genes (1624): GIMAP7 ALAD TESC MGAT4A SSBP2 ARID5B CYTH1 MAZ MCM5 H1-0 BRCA2 SNRPE MRPL57 ALYREF CCL4 KLF1 TYMP PYURF LPXN GBP2 CARHSP1 CORO1B RACGAP1 CSNK2B ATP5MK BIRC5 CAMTA1 GGCT CAVIN2 RICTOR ATP2B1 DYNC2I2 LGALS2 DEPDC1B GNL3 TMEM14C FTH1 JAML SOX4 ADD3 SUPT16H DCUN1D5 ANP32A CFLAR PYHIN1 RCAN3 SHMT2 MT-ATP6 HMGN3 TIMM13 ITM2C VPREB1 SH2D1A LRRCC1 PPP1R2 LY6E AKAP13 FKBP3 MT-ND6 GMPS TSTD1 MLLT3 LSP1 PFDN5 ADA ETFA NOSIP MTF2 MPST LGALS1 PLAAT4 HOXA10 FBL CCL5 EZH2 ELOC GLUL RNPS1 EIF4G1 NET1 HSP90AA1 FCMR RPN1 RSRP1 YWHAQ TARS1 RUVBL2 SLC29A1 ALAS2 C1QBP TIMP1 BEX3 IFI30 GPSM3 NENF RNASET2 ZNF22 RPL13 NUDT1 SERPINA1 PSMG1 NDUFA8 ACTN4 LSM5 NDUFB9 TNFRSF25 PTRHD1 GZMM RPA3 MYL12A S100A10 MSH6 HACD3 RPS24 RAB32 PRKDC GUSB FOXP1 PNN PRF1 FANCI SIT1 IRF9 CREG1 CCNB1 CENPH HIKESHI NUP214 TUBB4B UQCC2 MARCKSL1 DDAH2 HBD ASAH1 HBS1L LILRB2 PLK1 SERBP1 CKAP2 BZW2 RFLNB MARCKS INSR NUSAP1 AREG RPLP2 ISOC2 RASSF3 COX5A SLBP CASP4 FAM178B ETF1 CENPU RPS14 NAAA GMPR BCL11B CYLD HNRNPR SMIM24 NAA38 NOP56 TRADD DDX5 CD69 RNF187 CMSS1 SPC25 SAC3D1 VPREB3 IMMT ARHGDIB CISD2 TUBA1C ARHGEF1 S100A11 SERPINB9 HERPUD1 HMGN2 S100B CDKN2C CCT8 ENOSF1 CHID1 RHCE C21orf58 AURKB DDT RPL18 UHRF1 B2M TIMELESS DAZAP1 CHD1L S1PR4 HNRNPC ARID4B BOP1 FAM111A TCF7 PTMA SOCS2 CNOT9 SERINC5 IGFBP7 TOMM40 DNMT1 MPHOSPH8 CEP55 B3GNT2 NIPSNAP3A TGFBR2 DKC1 HSBP1 OSTF1 RAD21 EI24 VMP1 POU2F2 TOP2B VPS35 RUNX3 PSMA5 HCFC1 CCDC88A RFESD SMIM10 CCT4 DARS1 RASSF5 ATAD2 PRDM1 H1-10 LAPTM5 KLF2 RBM17 SLC39A8 SSR2 NDUFC2 COXFA4 MRPS18C SNRNP70 MYO1F STK17B RHOF DLGAP5 CLEC2B VAMP5 SLC44A1 SRSF4 RNASEH2B IRF2BP2 ACAP1 THOC6 ING2 CHCHD2 TMEM14A ELANE CD96 RPS10 GCAT GALNT1 TMSB10 HNRNPH1 BAG1 SYNGR1 WDFY2 NOP53 PIP4K2A RGS2 ATP5PF SNRPN C5AR1 RRM2 CPA3 TMEM97 RAD51AP1 CYP1B1 RPL31 RIPOR2 CD8B CD38 PCLAF LMO2 FAM107B MT2A HBA1 GLRX5 RBL2 GADD45B CLTC SLC38A1 CD63 MRPS15 GYPB IARS1 UBE2E3 XRCC5 CD3G NCR3 PNISR UBE2J1 PIK3IP1 EIF3L CD44 MCUR1 LARP1 FARSA MT-ND4 SLC2A1 KNL1 ZAP70 RFC4 CCNB1IP1 MT-ND5 GGH PGK1 SCCPDH CAMK4 U2AF1L4 RBMX HLA-DMB CRHBP DAAM1 ADISSP POLR3K CFP NUCLEOLIN SNRPF RAB13 PRMT2 EBP MCM2 CHMP7 SRSF6 HPS4 KLHDC3 PLAC8 TYROBP XRCC6 CA2 LTB CD3D PTMS HMMR SRGN SARAF CANX HMGB2 GLRX3 POLDIP2 UBE2S MYBL2 NDFIP1 EWSR1 FCGR3A ATM SKA2 NUTF2 HELLS HLA-F SNRPG DUSP2 HLA-DQA1 MDK HNRNPA2B1 LSM7 NUF2 REXO2 ADSL TMC8 IKZF3 MPO RHAG AHSP RCC2 IFITM2 APLP2 DNAJB1 VRK1 KIF20B HHEX SAMD3 NT5DC2 PSMA1 ACADVL MYL6B GNLY RPL30 BCL7A GNAQ CDKN1B TPT1 DHX15 CD55 YWHAG E2F4 MRPL4 CD68 SORL1 FXN ARL6IP5 NDUFA6 ATAD5 FMNL1 CALHM6 HNRNPA1 CD8A CRYGD RESF1 ARHGAP45 ANP32B LST1 RPL36AL EIF4E HVCN1 BSG ATP5F1B BLOC1S4 NINJ1 LAMTOR4 CD48 ENY2 MYC TRABD2A GNG5 ATAD3A DNAJA4 DNAJC2 CYCS EIF2S2 RPS29 LPAR6 RPS19 PRDX6 DTL NCOA4 SAT2 SEC61B TSPYL2 SRSF5 IDH2 C1orf56 PDAP1 ETFB BRCA1 GINS2 MAP2K3 SLC11A1 ZFP36 HLA-C YPEL3 JAK1 HLA-DPB1 FYB1 PPIA ATP5MC3 LSM4 VCAN ATIC RPN2 SGO2 TCF4 SNRPD1 PLEKHA1 NPM1 CAPG KIFC1 KLRG1 JPT1 TCEAL9 SMS PHPT1 GCC2 GANAB UROS RAD23A COMMD4 SMC3 CSTB ANAPC5 XPO1 CD6 MRPL13 IFT25 EML4 PLAGL1 VKORC1 UQCRQ TK1 GSE1 FCGR2A AK6 CRBN PARK7 EIF4H ICAM4 RANBP1 SPOCK2 MRPL15 AAK1 KDELR2 NCF1 DOCK8 UBE2T POLR2J3 CDK6 PSMC3 MAD2L2 CREBRF SOD1 CRIP1 PKM COX8A DHX9 PSMD1 SMC4 ORC6 MDH1 FBLN5 FDPS SRP9 AP1S2 PIM2 RPS27A TEX30 HMGXB4 ERGIC3 NFE2 CDK1 ZRSR2 CENPK RFC1 FAM117A NUCB2 MND1 PGAM1 FYN AMD1 GPSM2 NDUFC1 CHPT1 CHCHD10 RUVBL1 KIAA0930 SNX5 TLE5 CYRIB BCL11A ANKRD44 STMN1 GTSE1 PCBP1 GMNN GLIPR1 TRAT1 EXOSC3 SCGB3A1 PPP1R18 HDAC2 TCERG1 SLC25A37 PHB2 HLA-A PSMA7 SUMO3 RALBP1 SNRPD3 ZFP36L1 ERH HSPA5 DDX21 SYNE2 COMT DENND10 HBB NOP10 TACC3 TPM1 PTPN6 VSIR H2AX SMIM3 ITGB2 PCSK7 FGR SPN IQGAP2 RIC3 RMI2 IRF3 COMMD6 ABI3 TGFBI GYPC ABCB10 SRP72 RNF149 PRIM1 CTSW CCNA2 RPL34 LRRK2 GLO1 MRPL3 RAN KLRB1 TRIM58 GMFG ALOX5 GNAS TOPBP1 BRI3 BRI3BP TOMM22 MIMS2 BANF1 AZU1 RPS17 CD2 GIMAP2 BLVRA RHOC YBX3 IFITM3 TROAP RCC1 RIF1 PA2G4 EBPL GDI2 MS4A6A RPL17 CLSPN TM7SF3 IFI6 USP48 TUBA1B ASPM SUSD3 HSPB1 CEBPB BRD7 HAGH PAXX VPS29 CNRIP1 PPP2R5C MPP1 MZT2A LDLRAP1 COX6A1 SYF2 ARL6IP6 MACROH2A1 EVI2B SH3BGRL3 STMN3 AKNA CCT6A CCT5 LXN ANAPC16 PSMB5 CLEC4E MPC2 MLEC UBL3 RPS25 ANKRD12 SRP14 TMX1 GATA2 LILRB3 TFAM SLC1A5 SLC7A7 CHURC1 FOSB TXN2 PITPNC1 PRPF40A UQCRFS1 ZWINT CXCR4 POLR2L STK4 OXNAD1 NARF GSTO1 ARHGAP9 TNFRSF14 OGA PAICS TAGLN2 EIF3J ARL4C SUN2 PKIG RHOBTB3 FECH LPCAT3 RNASE2 TPI1 PTGES3 SNRPA FGFBP2 GNG11 CYBA ILF3 PHB1 RHOH PDE3B DDX39A RASA3 ETV6 IL16 ISG15 SDF2L1 SLC40A1 CMC1 CD74 KCNH2 BCL2L12 GLG1 MAD1L1 SUB1 EVL BARD1 POLR2E APOC1 SF3B6 PYCR1 RAC2 SUPT3H RCN1 DUT DDX24 ISG20 UBC NUCKS1 HADH WAS CYC1 ODC1 AKR1A1 TC2N TNFRSF1B PDLIM2 PLIN3 POLE3 HBQ1 KHDRBS1 NME4 DNAJB11 OAT VASP APBA2 SNRPB MAD2L1 NFKBIA PRTN3 PPIF ZEB2 HSPE1 NDUFAB1 CD247 TMEM243 ATP6V0E1 CMTM8 CYBB PRDX3 TOP1 DPEP2 LEPROT C1QTNF4 EIF4EBP1 ETS1 CNTLN NDUFS6 RPLP1 SAT1 CDC42SE2 RPS27 PILRA ZCRB1 CHCHD3 AKTIP OSTC NOP58 MT-ND1 ARHGAP11A HNRNPM FPR1 TMED3 DUSP1 ESD ATP5F1A UBB TXNIP RPS28 IPO5 SPINT2 DGKA SRI TTLL12 ENO1 NAMPT THEMIS2 ALOX5AP LMNB1 TXNL1 TFRC GFI1B NXT1 CARD16 HEMGN MPHOSPH9 MPDU1 RPIA CMAS ARRB2 RBX1 MYB HINT1 RASGRP1 HMBS HMGB1 TXNRD1 GIMAP4 MORF4L2 LIMD2 HNRNPF CORO1A NRIP1 DCTPP1 SRSF3 KHSRP PARVB TUBG1 BTG2 ATP5F1C ATG3 DNTT EIF5A MTDH AP2M1 MTCH2 GADD45GIP1 TFDP1 DNAJA1 FLT3LG H2AZ2 EIF3G NPW S100A4 AP2B1 BOLA3 ARHGAP30 EREG EID1 GZMB OST4 BIN2 FLT3 PRPF19 RNF130 ITGA2B SMARCB1 CDCA8 MINPP1 MCM3 CD53 HSP90AB1 RORA CENPW STRAP CWF19L2 LYZ RPL27 CALM3 RAP1B FCER1A SYTL1 LMAN1 CTSG RUNX1 LRPPRC IL32 IGFBP2 CHD4 TFDP2 YBX1 CLEC4A MIS18A MTHFD1 LDHA CD79A SYK LBH CPOX CD59 LSM10 DCAF7 DNAJC9 MGLL CRLS1 CD37 GPR65 CHD9 KIF22 EAF2 HMOX2 NUDC TMEM154 IGF2BP2 SPC24 AFMID ARPC1B LIG1 FCN1 PCMT1 SP100 SSRP1 BCL2A1 PRKCH FXYD5 PSMB7 FCER1G GTF2A2 SRSF11 MRPL27 NHP2 TFR2 NDUFS5 LRRC59 DNAJC15 CD7 HACD1 EPOR HLA-DRA EEF1B2 CD27 EIF1 UBE2I RETN PEBP1 POLD2 ATP6V0E2 CLIC3 LAT2 VDAC3 ATP5IF1 ATP5MJ UBE2C ENTPD1 NAA50 IFNGR1 LBR AP2S1 PDIA4 TCF3 JUN RPL41 MPEG1 IGSF10 CENPV KIF11 DNPH1 GOLIM4 HTRA2 S100A12 TCP1 PDLIM1 SNCA DHRS7 ICAM3 AURKA FBXO7 CDC42SE1 SEPTIN9 PDZD8 CD34 MAP7 CLTA ARL6IP1 LSM2 EIF5B ITK MTHFD2L VAMP8 APEX1 ATP1B3 PXMP2 SPTA1 PSMD14 POMP SH3BP5 COX7B ANKRD28 CCSER2 GTF3C6 ISCU SYNCRIP ASF1B NME1 DDB1 C16orf54 MRPL23 C19orf53 HLA-DRB1 STOM DDX1 LIMS1 RPL35A ILF2 CLN6 METTL26 ITM2A CYTL1 IL4R WIPF1 TIMM10 GATA1 PHF19 CDA GPX1 EEF1E1 SRRM2 LSM3 VDAC1 SNRNP25 SET NDUFS3 FABP5 STK25 MARCHF1 RALY NUP62 LTA4H WEE1 ARL4A COTL1 GNA15 NDUFV1 SUZ12 MSI2 PLD4 LRR1 PLAUR CACYBP VDAC2 AHCY RPL23A CDCA7L RTRAF RPL10 GSTK1 LYL1 NSG1 TMEM123 GZMK HMGN5 SEMA4D CA1 PPM1G BTG1 IL7R IL27RA CDCA7 ATP5ME SDCBP SUGP2 BLVRB MYDGF HMGB3 TRIM24 KTN1 MRPL52 H4C3 SLIRP KLRF1 RTF1 MCL1 HLA-E PSMB9 ARF6 TUFM AQP3 MS4A3 RBM3 JUNB CD14 CD24 SERPINB1 TMSB4X TMEM183A EGFL7 GPAA1 ARL2 CD4 ANAPC11 CIB1 NASP SMIM1 GAPDH TALDO1 RPS26 BIN1 TMEM63A NSD2 FGL2 HLA-B TMEM106C DEDD2 TNRC6B TIMM8B KLRD1 PAK1 DHFR SEC61G ATOX1 HAUS1 TXNDC17 CASP2 CCR7 RDX DCAF12 RPL11 SLC38A2 TBL1XR1 TCF19 ANXA11 TMC6 CCNE1 HLA-DQB1 EIF3B STT3A CDC20 STOML2 CAT REL RNF166 PRDX2 ATP5MC1 TPM4 CCT7 CLEC11A CMPK1 HNRNPAB PM20D2 HES6 RPS4X H3-3A HBA2 GATA3 RABL6 CTNNAL1 AHNAK SLC25A45 RPL32 APOE LAT FAU TSPO2 CDCA5 RPS13 AIF1 BTF3 TAF9 SEPTIN11 FANCD2 ZFP36L2 MZT2B YEATS4 RPL26L1 TXN MRPL47 SHFL RAP1A GAR1 UQCRB ZNF593 ECHS1 CCDC107 C1orf162 LY9 OIP5 TSC22D1 SERPINE2 PSMB3 KPNB1 PSMD7 HCST LRRC75A UBA2 CSE1L MCM7 CASP1 FOS NRGN MRPS16 RNASEH2C SRM TARDBP CD52 MRPL51 TAL1 STAT3 CCT3 SLC43A3 CKS2 NDUFA2 COA4 LEF1 SMAP2 TPRKB EIF2S3 PPP1R14B MS4A7 TPX2 SNRNP40 METAP2 MDH2 P4HB GTF3A FADS1 VAMP2 ATP5MF ARPC5 BIRC3 STXBP2 TSC22D3 KMT2E MGST1 CAPZB CBX3 CD36 DTYMK RFC3 ABTB1 BTN3A2 GCLM EIF2AK1 RAB29 HSPD1 B4GALT1 ANK1 SUMO2 RTN4 IL10RA IPO7 MGST3 IL2RG JCHAIN ROMO1 PARP1 ATP6V1G1 NPM3 MGST2 NDUFAF8 CENPE SLC25A5 TIMM17A UQCRC1 IMPA2 EIF3A DYNLL1 RPS16 SREK1 THOP1 SPON2 CD3E UBAC1 PAFAH1B3 UQCRH DMTN PSMB2 HSP90B1 SMDT1 CPT1A TNFAIP8 APRT NUDT21 SELPLG CDT1 ID2 PSMA2 PNRC1 FTL HLA-DPA1 CDK4 GPR183 HTATSF1 CKS1B TRA2B DDX6 GCSH TRAF3IP3 RNF213 AKR1C3 GSPT1 CYTH4 CTSS SMC1A GYPA MZT1 SND1 CENPN LILRA5 BAZ1B TMEM14B AVP SEC62 LDHB TRIM28 LCK PBXIP1 PRPS2 RSRC1 IER2 PAK1IP1 SRSF7 NCOR2 MCM10 ACP1 SFPQ SMARCA4 SMARCC1 IFTAP SIGIRR SRPK1 EPCAM CYTIP VNN2 MSRB3 UBXN1 NOLC1 PARP8 MBP H2AZ1 FOXM1 MKI67 TAP1 DPM2 RHEB KIF23 ARHGAP24 RRP7A WDR76 STRADB POLR2I SSB MAT2A PTBP1 HNRNPK GRK6 TLCD4 SP110 PKMYT1 PTTG1 CIAO2A STAT4 TUBB ADGRE5 SPINK2 PRKAR2B PTPN4 SERPINB10 TYMS TP53 IGLL1 CAPRIN1 ITGB3BP ACTL6A ANXA2R EBNA1BP2 EIF4A2 FHL2 RPA1 UCP2 TPGS2 UROD CENPF COPRS CST7 MT-CO3 NDUFB11 WDR43 PLAAT3 THOC7 HMGA1 UCHL3 ANP32E H2AJ CD300E CIRBP EEF1D SYTL3 EVI2A MRPL12 HEBP1 MCM6 HNRNPD POLR2F MTHFD2 MRPL18 DDIT4 PCNA FEN1 MICOS10 CD9 HNRNPU NDUFB1 HPRT1 RRM1 CHEK1 NOP16 PHF1 FAH CDKN3 CDC42 EIF1AX PSAP CCDC14 APOBEC3G AK1 NMNAT3 OLA1 MIS18BP1 RPL7A CLNS1A TNFRSF13C KPNA2 SGO1 NDUFB6 GSN SKAP1 RNASEH2A RAC1 NKG7 BANK1 HIGD2A VBP1 MCUB RGS10 CENPA SRSF2 RPL38 RPL37A SRSF10 SELENOW HNRNPA0 LY96 SRSF1 G3BP1 DRAM2 MMADHC TBCC PRDX1 SELENBP1 RBBP4 CBX5 CTBP1 STK17A RPS15A PRDX4 GNG2 SLC4A1 GSTP1 MBOAT2 PTPRC IMPDH2 TOP2A RASAL3 NPC2 RPL39L ZNF326 FGD3 FKBP4 UNG SLC38A5 E2F1 RPL22L1 HDGF TGFB1 FSCN1 RFK DOK2 CELF2 MRPL37 RPL21 RBP7 GZMA MRPL16 MCM4 ATF4 RNF24 CLEC12A NREP DENND2D ASRGL1 H1-2 CNN2 SLC25A39 PDIA3 SLC25A3 S100A9 SRSF9 PABPN1 SNRPA1 EMP3 PRC1 NCF2 TXK TOMM7 UPP1 TOB1 KDM1A RPLP0 ARHGAP15 RPL13A FADS2 MRPL20 ARMH1 IER3 SIVA1 MIF SULF2 MRPS34 LMNA ETS2 PDIA6 CLEC7A CCDC34 MYL4 TBC1D10C HNRNPA3 S100A6 TSPAN17 CLEC2D ATXN10 CALM1 HBM CD164 NFIA GIMAP1 EIF4A3 MEST MAL CALR CD82 CPSF6 NAP1L1 YWHAE PSMA4 NMT2 PSMD2 CHAF1A RPS23 LAPTM4B LAGE3 AK2 DEK SMC2 NONO TNFAIP3 LRRN3 NPR3 PPA2 SLFN5 ATP5MC2 NDUFV2 USP1 TMPO LITAF COX4I1 N4BP2L2 HNRNPH3 PPA1 HSPA9 PRSS57 TAGAP HMGN1 NDUFS8 GRAP2 YWHAH MRPL42 ELAVL1 ALDH1A1 CENPM MRPL11 GZMH EDF1 CCNB2 IRF1 LEPROTL1 NNT ATP5PB MS4A1 CDCA4 SELENOM MXD3 SMAGP UBA52 SELL TMA16 ACTG1 CCT2 COPS3 WRNIP1 NCAPD2 SH3YL1 HCLS1 SCML4 MT-CO2 RAD23B ITM2B SLC39A3 RBBP7 SEPTIN1 TCEAL4 MYO1G

Column: 12859_2022_4817_MOESM4_ESM.xlsx-Hyper_B-gene; 12859_2022_4817_MOESM4_ESM.xlsx-sc2marker_B-gene
Caption: each cell type and data set are provided in Additional files 1, 2, 3, **4**  Additional file 4: Results of markers detection for HCA-BM dataset with sc2marker and other competing methods
Genes (809): TSPAN13 ISG20 NDUFC2 TGFB1 TCEA1 BACE2 MDM4 PSAP EBF1 TPI1 ITSN2 GNG2 RPS23 TMA7 LST1 FCRL2 CTSB CRTAP DSTN EVI2B PLD3 PIM2 VOPP1 TMEM154 HLA-DRB5 HLA-C NOP10 CEBPB ARL6IP4 ANXA5 TPD52 CNFN RCSD1 SF3B5 CD3D MORF4L1 HNRNPA1 RPS10 MARCKSL1 CHD9 NPM1 C12orf57 TIMM8B AIF1 RUBCNL ELOB CD79B TMEM219 CDCA7L FLNA AHNAK HEXB SLC25A3 RBMS1 CXCR4 ARRB2 LYL1 HLA-DOA GPR183 RPS11 GPX1 XRN2 SEC61B ARPC3 LYAR COX5A PPP3CC HCST BTG2 C1orf56 HLA-DPA1 SH3KBP1 DYNLT1 PRDX2 MNDA MCUB CTSS ATP5F1D P2RX5 IVNS1ABP KLF10 UQCR11 C11orf24 RASGRP3 FCN1 RPSA PLEKHF2 RALGPS2 LAPTM5 NEK8 NDUFS5 COX7B SEMA4B SERPINB1 SP100 LYN SIGIRR BLK S100A11 TLE4 CD79A NDUFA11 C1orf162 AP2S1 BTLA ISCU TPM3 S100A9 IFNGR2 RPS8 COMT WDR1 MRPL41 SNX22 BCL2 ANAPC11 MYCBP2 ALOX5 CD63 RASSF5 NFKB2 STAG3 RAP2B TRIM38 RNASEH2B SNX29 PSMA4 CDC25B MT2A MYH9 RHOA SEL1L3 ACTR2 CHP1 ATP2A3 JCHAIN MEF2C ZCCHC7 MGAT4A SEPTIN9 ZBED11 SMIM14 RBPJ HBD CD82 LCN8 PKIG ATP5MK HLA-DPB1 MBD4 CCL5 ISG15 NDUFA2 NDUFA13 HLA-DQA1 POLE4 CCNG2 ABCB4 LSM4 HNRNPAB BASP1 PRKD3 BSG MTPN MPC2 HMGB1 GRN ATP6V0B PKM GSTP1 NEDD8 TKT MZB1 GRK2 LRRFIP1 PPT1 SUPT4H1 CITED2 CD52 POU2AF1 IL32 RGS2 HLA-DMA B2M NCOA3 ARPC1B ATP5MG ARPC5 CD37 CARD16 GMFG PA2G4 LYZ TLR10 ORAI2 CORO1B DRAP1 PLPP5 VMP1 BTF3 RBL2 TMBIM6 PSMC6 CCDC32 KLF2 PLAAT4 NAA38 BIRC3 DUSP23 CDC42EP3 DNAJC10 RGS10 ID3 LIMD2 BIN2 DDX3X PTPN6 TIMP1 ARPC4 CST3 CTNNB1 NDUFB7 AP1S3 SNRNP25 FCRL3 RCAN3 PPP2R5C STT3B KIF22 CHPT1 MBNL1 CAMK1D MARCHF1 ALDOA ARL4C LTB PRDM2 CD83 HSD17B11 GNAI2 CTSC FAU TMEM14C CAP1 VIM FCGR2B RPS24 ELOVL5 FCRL5 FCRLA LAMTOR2 RAB30 TAX1BP1 EVL STMN1 TFEB ODC1 INPP5D VPS29 RAP1B BCAS4 FTL PAG1 ENO1 CYB561A3 HMOX2 ICOSLG RAN UBE2J1 TECR BLOC1S2 S100A4 YWHAE QRSL1 IKZF3 PTPRC GAPDH PSMA7 ADISSP SWAP70 CELF2 CAPN2 VSIR RPS5 ITM2A NT5C BTK COPS9 ARHGAP30 NKG7 MPST PIP4K2A CCR6 DDAH2 RHOB PPP3CA SNX2 LEPROTL1 HLA-DQB1 NICOL1 GLRX5 PLEKHA2 CALM3 SELENOW GUCD1 RAB7A SYPL1 SLIRP COX7A2 RELB ATP6AP2 CD1C EZR ATP5MC2 SPOCK2 NDUFA3 TUBB TAPBP HBB FCER2 PARP14 SEC11C RNF149 MRPL20 COTL1 IL10RA MGAT1 ZNHIT1 FTH1 UVRAG APLP2 STAT1 SNRPE JUN ATP5MC3 METTL9 TSPO PRKCB S100A6 BTG1 GOLGA7 MAPK1 NT5C3A DDIT4 IFI16 SF1 TNFRSF1B NCOR2 SUN2 MFNG TALDO1 STXBP2 PRELID1 PMAIP1 RBX1 GAPT GNLY ADAM19 THEMIS2 TYMP METTL26 AIDA ACTG1 HLA-DRB1 CD24 IRF2BP2 CKLF NPC2 PGLS CLEC2B SORL1 REL STX7 RIN3 PNRC1 CD200 ATOX1 SARAF MRPL23 AFF3 H2AZ1 PSME2 SAT1 CSK H2AZ2 BRI3 MICAL3 TNFRSF13B PDE4B SAMSN1 TMEM243 HNRNPD ADGRE5 SPI1 CCDC191 SP110 TRABD TMEM160 PYCARD CCND3 TRAF5 LITAF HHEX CHD7 LGALS1 FCRL1 PHACTR1 RTN3 PDLIM1 IFT57 EMP3 COX6C ITGB2 P4HB DCK LDHB HBA1 ATP1A1 SNRPG CD72 ARID5A FBXL5 SLC38A1 HSPA8 STAP1 CD22 SULF2 SELENOF S100A8 CHCHD10 ATG3 MS4A1 CBX3 CD53 SERF2 TCL1A FAM3C SDCBP EEF2 RPL23A MRPL33 GSTO1 ITPR1 FOS FGR EVI2A CAPZB ZFAND5 COX5B YWHAB ANXA2 RAC1 LCP1 ADD1 DBI ETHE1 LY96 DERL3 LDHA SPON1 AP1S2 GNB5 RPL22L1 RNF166 PAWR MARCHF9 RPS27 GSTK1 LARGE1 PHPT1 CD40 OSTC HMGN3 RPS26 LASP1 RPL18A DRAM2 COXFA4 SH3BGRL3 LY86 GCA DGCR6L SNX3 ASAH1 GNG7 FAM43A BLVRB DNAJB9 ATP6V1G1 APPL1 RWDD1 SOD2 IFITM2 DAZAP2 CDC42 SLC38A2 ENY2 RHOG COX8A ATP6V0E1 OSBPL10 FOXN3 TNFAIP8 ABRACL H4C3 SERPINB6 SEC61G HSPA4 CTSH RIPOR2 RNF213 PCBP1 FCGRT TTC39C SMAGP CLTA ROMO1 TMSB10 RIC3 CCNY KIAA0040 GYPC NCOA4 ARF6 SSPN CSTB TMSB4X ATP5PD CMC1 ATP5F1E HIGD2A CPNE5 STMP1 DENND10 RNF130 NDUFS6 PIK3R1 PIM1 PPP1CC POU2F2 H3-3A SRGN SMAP2 COX7A2L SPIB PARP15 CAMK2D ACTB BANK1 RHOH CA1 EIF4EBP2 TNFRSF17 LCK ANKRD13A ARHGAP24 SSR4 SOX4 RRAS2 SYNGR1 COX6B1 HVCN1 TLE1 FGD2 SH3BP5 NSD3 ATF7IP UQCR10 VMA21 HSP90AA1 SEC11A TMEM167A CXXC5 RHBDF2 HLA-DRA SEMA4D NDUFB2 PPA1 YWHAH TSPAN3 EIF3M EIF4EBP1 LYPLAL1 DNAJB1 ARID5B NT5E POMP TXNIP BLNK JUNB TENT5C MYL12A HBA2 RPL8 TUBA1B CMIP SPCS2 CYSLTR1 PTPN1 RASSF3 MPEG1 CTSD CNTNAP2 PBXIP1 FAABTP PCDH9 FXYD5 GLIPR2 COBLL1 PNOC JPT1 PGK1 DENND2D CD180 RASGRP2 OST4 NDUFA1 HLA-DQB2 PSMB3 DAPP1 CD19 LSM10 CFL1 MTSS1 BCL7A FKBP1A CALM1 RPL36AL PSMA1 CD44 GLIPR1 ADK GLRX UBL5 MYL6 LIMS1 NUCB2 HACD4 MICOS10 PTP4A2 CAPNS1 SMARCB1 H2AJ ANP32B ZFP36L1 REX1BD RTN4 IFNGR1 CALM2 PARP1 TIMM13 BBX CANX UQCRB ARMH1 ERP29 AIM2 HSBP1 RAP1A PRDX6 TNFRSF13C VAMP8 CIRBP TMEM123 HLA-DQA2 HERPUD1 KLF6 TPP1 GUK1 ZEB2 ITM2C RPL13A CEPT1 PGAM1 BST2 HNRNPA3 CD27 LAMTOR4 NDUFB9 TMEM258 ANAPC16 KDM4B NDFIP1 CHMP2A ATP1B3 PKHD1L1 PAX5 TCOF1 S100A10 NAPRT IQGAP1 OGA VPREB3 METTL8 P2RY10 NOSIP FKBP8 HDAC9 H1-10 IRAG2 PET100 TSC22D3 RSL24D1 RABEP2 DEK KLF3 BACH2 GNG5 GGA2 TCF7 MRPL57 TMEM50A GPX4 CLMB AHSP NFKBID POLR2L CSNK1G3 FCER1G HMGB2 CALHM6 ZNF791 PRDX3 TMEM134 EIF3A PRMT2 RAB5IF TCF4 WIPF1 HSPB1 BID CTSA EIF3G HLA-DOB RHEB ADAM28 NDUFB1 M6PR TLE5 BCL11A ACP5 NOP53 UQCRQ TPT1 PNISR ATP5ME NCF1 CD74 LAT2 RPS27L SEC62 NIBAN3 FCMR PIK3IP1 SP140 ADA2 CISD3 PFN1 ANAPC15 NHERF1 MYO1F ATP5MJ SYNGR2 GLUL MBP IRF8 SMC6 DUT EFHD2 ZFP36L2 PPP1R14A IL4R STRBP TMEM156 CYBB CASP1 SRSF3 ATP5MF TYROBP IFI6 CCDC50 MSN PAXX EAF2 IFI27L2 EMB APOBEC3C ANXA1 MIDN LTA4H MYL12B DUSP2 RAB31 MACROH2A1 LBH C12orf75 CNR2 SH2B2 CD99 HLA-DMB ITM2B NDUFB11 PPP1CB TSTD1 TXN PPM1K VAMP5 MCL1 CYTH1

Column: 12859_2022_4817_MOESM4_ESM.xlsx-Hyper_T-gene; 12859_2022_4817_MOESM4_ESM.xlsx-sc2marker_T-gene
Caption: each cell type and data set are provided in Additional files 1, 2, 3, **4**  Additional file 4: Results of markers detection for HCA-BM dataset with sc2marker and other competing methods
Genes (1015): RPS5 MYADM TALDO1 FTH1 N4BP2L2 EML4 ZFP36L2 SPG21 KDELR2 MIEN1 DENND10 CHLSN CD3E SERP1 PSMA4 NDUFB1 RPL5 SCML4 FLT3LG IVNS1ABP LTAP1 IL16 CKLF ARID1A NDUFB11 RPL3 HSBP1 ATP6AP2 SULF2 THEM4 TNFSF10 SCAND1 CAST ATP5F1C HERPUD1 CD8A CTSS JARID2 MYO1F COA3 RHOF EVI2A PPP3CA NDUFB7 PSAP LAMTOR4 SYNE2 TXNIP PDE3B PRDX1 TOB1 TIMP1 CSTB AKTIP UQCRC1 SNX2 LYAR ITK ACTR2 SNX3 PTK2B ARL4A BST2 RPS21 OAZ2 TMEM63A S100B HDAC2 RPL7 TRIP12 GNB1 MTDH RNASEH2C GRAMD1A CDKN2D DNAJC15 CHD9 RTN4 SH2D1A CD28 LCK ATF4 PGLS RILPL2 RPL31 POLR2C RPL21 GZMM PPP4C MED10 RPL24 UQCRFS1 UBXN11 GNAS BTG1 DDX6 PLAC8 AAK1 TMEM219 SMS OTULINL FBXL5 TPI1 DDX17 ARHGAP45 TAPBP ROMO1 SUPT4H1 SHOC2 PARVG PLD3 FBLN5 PBXIP1 TMEM123 AK5 BLVRB ATP5PB TYMP RGL4 VAMP8 ELOVL5 TNFRSF25 CDC42EP3 HBA1 ARPC5 EIF4EBP2 JAML PRDX3 ACTG1 CAPZA2 MACROH2A1 LST1 COX7C DDX21 LTB LAT HNRNPC SMC1A SUMO3 ITGAE SNRPN BRI3 ERCC1 TMPO SYNGR2 RSL1D1 TLE5 MYL6 TM9SF2 COTL1 FYB1 RPS24 ELOB NAP1L4 SNAP23 EVI2B PRMT2 CD27 TACC1 NONO ARL4C CD74 DOCK2 FTL ATP5MC3 ATP6V0B RPL18 ANKRD13D HSPA5 PRKCH MZT2A PIM1 MSN SPINT2 CAMK4 CYRIB SCGB3A1 DYNLL1 CYB5R4 VMP1 GCC2 RPL27 NUDT1 EIF3M DUT GNLY BIN2 TRMT1 ATP6V0E2 ATG3 PRR13 TRAT1 YBX1 SUN2 LYZ GDI2 HLA-DPB1 TUBA1A CCSER2 CSK SKAP1 RAB5IF BLOC1S1 H2AZ1 CMPK1 CARD16 LYST PTPRE GRK2 COX6B1 CLIC1 RPL27A GPX1 CHURC1 GTF2I HNRNPU ATP5MJ HCLS1 CD2 EEF1A1 HMOX2 EIF4G2 LTA4H PHPT1 HM13 EEF1D HIF1A NFKBIZ RPL11 ANAPC16 NDUFC2 PPP1R15A SELPLG COX8A FMNL1 SIRPG SETX PLAAT4 TMIGD2 COX7B ATP5ME EIF4A2 GLRX ADAM17 TRADD HLA-F RPL15 SSR4 NPC2 HLA-E SERPINB1 IRF2BP2 PRKAR1A RCSD1 HLA-DMA CST3 ATP6V0E1 KLRG1 CTNNB1 BIN1 GSTP1 CHD3 RASA3 GATA3 TNFAIP8 NCOA4 HMGA1 DHRS4L2 NDUFS6 EIF6 SEC61G SPOCK2 SOD2 ZAP70 CHPT1 ODF2L SELENOM B4GALT1 SERINC5 EIF5A MRPL28 MT-CO3 RHOA MT-ND5 RPL10 VIM EIF4E2 NDFIP1 S100A11 LENG8 MT-ND4L BTN3A2 ASF1A NMT2 RPL14 AQP3 MTPN IFITM1 COX5B WASHC4 RPL9 S100A9 ATP5F1B APBB1 SARAF NPM1 NOP53 PSIP1 LYPLA1 RESF1 TAGLN2 S1PR4 TMBIM6 CDC25B EEF1B2 BLOC1S2 RBPJ ANKRD12 SRSF2 RAB7A SET INPP4B DBI DRAM2 VMA21 RAB27A PET100 CD79B MYL12A METTL9 WDR83OS TMC6 CHCHD5 CCL5 COMT ERGIC1 PGK1 LBH SLC38A1 TP53 RHOG CNN2 RASAL3 TCEA3 THEMIS CXCR4 RPL13 TRIM38 IFI16 CTSW ARF6 TPP1 RGS10 HNRNPA3 CHCHD2 PDCD4 RNASET2 CD164 RASGRP1 CCT6A CEBPD MCUB IL2RG DGKA CHCHD10 ANXA5 SH3BGRL CSNK2B PRKDC TNFRSF1B PHF1 ARF3 SFXN1 AKR1A1 KLF6 IDH2 SEC61B SF3B5 CTSD JCHAIN SEC11A TKT RPL36A GZMB RPN1 STX10 SEPTIN6 CCND3 RPL22 BRK1 AIF1 DAZAP2 CD63 DDX24 GRAP2 H2AZ2 COMMD6 YWHAB NDUFS7 YWHAE SFPQ SRGN TTC19 SH3YL1 HLA-DRB5 TBCC CD69 S100A10 IL32 LAPTM4A STAT4 RPL36 IQGAP1 REEP5 FLOT2 HMGN2 ZFP36L1 AGTRAP SSR3 NCOR2 PDIA6 GLRX5 FCMR HLA-DRA IFNGR1 RCAN3 CLEC2D ADIPOR1 ZNF106 PTPN6 VASP HOPX CALM1 RPSA NDUFA11 TSPYL2 TMEM204 SRSF8 DNAJC4 CRBN PIK3R1 RPLP1 RPS18 TCOF1 TYROBP LAMTOR2 ANXA2 ORAI2 PECAM1 SLC2A4RG LASP1 HCST PABPN1 PNISR PGAM1 DDX18 DDX3X GNAQ GPX4 ARPC2 CAT CDC42SE1 TIMM8B PIK3IP1 ZFAND5 PPIA RPS3A ZNHIT1 SNF8 SDCBP RPLP2 ARPC1B ENY2 BAX FHIT SPN DBNL TTC39C HLA-DPA1 MT-ND3 MT2A TCF7 ATP6AP1 GAPDH CD7 ACTN1 EFHD2 GIMAP7 G6PD RAB10 ACAP1 UBE2J1 ANP32A SOX4 FKBP2 ST13 CD3G CCNL1 GRN RPL4 CCNG1 COX17 ATM GNG5 COX6A1 RPL18A HBD RPL36AL ZNF593 SERF2 GPR171 CORO1B LGALS1 EIF1B HLA-DRB1 CRIP1 TMBIM4 RPL37 CFAP36 ADISSP SMPD1 RPL13A NOP10 EIF3A CLTA TXNDC17 TMSB10 BLOC1S4 PAK2 LEPROT DDT CYC1 NUCB2 IRF7 TC2N POMP RPS3 SMAP2 NEDD8 FLNA OXNAD1 MRPL52 MYH9 SERPINB6 TRAF3IP3 RPS23 CARS1 RPS28 PPP2R5C MPHOSPH8 RPL34 LAPTM5 S100A8 TMEM14C CAPZA1 LSP1 PRKCB PRKCA RPS15 CFL1 MT-ND1 DNAJB1 PPP1CA VPS29 SLC25A45 MT-ND4 EPHX2 NAPRT RPL30 NDUFB5 SH3GLB1 FYN RGS2 CDKN1B LY9 PRDM1 PYCARD ARPC3 SIT1 BEX2 PLEKHF2 ATF7IP2 LRRFIP1 FCN1 PRELID1 HMGB1 REL SLC39A3 IL17RA ATP6V0D1 RPS20 CYTIP RPS27A CTSB NCKAP1L NUMB SSR2 PFN1 CD6 AP1S2 JPT1 BID YWHAH HLA-DQB1 TLE4 PIM2 CD52 ABLIM1 POLR2L H3-3B POU2F2 RPS2 TMEM205 TGOLN2 NFKBIA LAMTOR1 ADGRE5 AHNAK SLC25A3 RNF181 MGAT4A ACTB RBBP4 SEPTIN1 MRPL12 PCBP1 YWHAZ TECR SLFN5 GRB2 STARD7 PLEKHA1 PLEK DEK MT-CO1 BAG1 LAMTOR5 RPL17 SVIP ANXA2R MOB3A TUBA4A PCNA CTDNEP1 ARPC4 VAMP2 LEPROTL1 IL7R RPS4X GLIPR2 SIGIRR RPL35 SH3BGRL3 NICOL1 SLC38A2 RNH1 STMN3 NCF1 TMC8 NAA38 COX6C PTPN4 CYB561A3 RPS12 TRABD2A SNRPD2 KLF2 OCIAD2 KLRB1 RPS27 IFI27L2 FOSB STMN1 ID2 ATP6V1F SSR1 MYDGF RBM3 HMGB2 CIAO2A POLR2J3 RPL10A RPS6 TGFB1 TMEM258 FKBP1A H3-3A ATP5F1E AP2S1 RGCC MAP3K1 FIBP SLIRP TFDP1 C12orf57 JMJD1C RPS14 UQCRH NMRK1 SUB1 FOS CYTH1 RPS10 TIGIT TMEM154 CHMP7 HIGD2A MGAT1 BSG CDC42 KIF22 MT-ATP6 AURKAIP1 RNF13 RPL23A CWF19L2 TSPO RBL2 NOSIP NSG1 TUBB BNIP2 CKS1B PSMA7 PKM CTBP1 LSM6 SRSF5 HSD17B11 PTBP3 ATP5MF VPS35 RNASEH2B ARRB2 CCDC66 ATOX1 TLN1 RHOC CDC42SE2 ANXA1 SUSD3 UBE2D1 CALHM6 HNRNPA2B1 CAPNS1 SF3B6 CYLD RPL38 PRF1 ALOX5AP HNRNPAB IL10RB TMEM167A RHOH SNRPE SELENOW HSP90AA1 AHSP OSTF1 PTRHD1 GSTO1 C1orf162 GIMAP4 FCGRT APOBEC3C UQCRB PCSK7 RPS15A TESPA1 PLP2 SKP1 BUB3 ALDOA HBB APLP2 STMP1 FBXO7 HNRNPD CA1 P4HB UNC119 GPR183 IFT57 RNF149 NKG7 PTEN LSM10 DDIT4 LDHB AMFR SOD1 JUND TOMM7 SNRPB PSMB3 ETS1 MRPL23 NELL2 CD3D ATP1A1 HEXB PCBP2 SATB1 GIMAP1 HEBP2 STK4 CNPY3 TSTD1 SLC66A3 HSPB1 PDCD6IP RPL19 HSPA8 ACAP2 ARHGAP15 LDLRAP1 ISG20 ERP29 TUBA1B UQCRQ CHP1 PLEKHB2 RPS29 LITAF HLA-A STXBP2 CD40LG BCL11B CD5 HIPK1 MAP2K3 MBNL1 CANX MT-CO2 KIF2A BIRC3 TSEN34 S100A6 POLE4 CHMP4B PSMB6 OAZ1 STK17A COPE BNIP3 HACD4 DUSP1 RAC1 RORA H4C3 NDUFB2 EMP3 RPS16 SEPTIN9 OPTN MAL NDUFA13 RPL32 C9orf78 TBC1D10C MOB1A ARHGEF1 PRDX5 OS9 ADPGK KLRD1 SRSF9 HMGN3 RPS19 CD247 CD44 COX5A TZMP1 RPS8 TIMM13 AKIRIN2 PITPNC1 TIMM10 TXK ITGB2 CEBPB ZFP36 SHKBP1 ASAH1 RGS19 PASK ZYX MTCH2 HSP90B1 CD8B MFNG TPM3 EIF3E PPP1R2 ADAM10 CMTM6 MCL1 GLUL RETREG1 B2M CD55 S100A4 XRN2 SLC25A6 THEMIS2 C1orf56 TNRC6C USP15 SAMHD1 RPL6 MAT2A RPS25 MPC2 SFT2D1 RANBP1 RBX1 TOP1 IPCEF1 CD37 CIRBP TBC1D4 SAT2 MIS18BP1 PTP4A2 UQCR11 CD48 ANAPC11 FAM107B PPT1 OSTC SSH2 APPL1 CALM2 CD96 DENND2D CHMP2A PAG1 DUSP2 JUNB NUDT3 LRRN3 ARHGDIB RPL41 NME4 EEIG1 ITM2C TNFAIP3 GNB2 TNRC6B GNAI2 SAT1 RAP2B DUSP23 CYBA SLC25A5 CASP1 VAPA RPL22L1 SUPT3H CD4 EVL CALR CAMTA1 HLA-C VDAC1 GLIPR1 BNIP3L MAP3K2 GPCPD1 ATP5MC2 FOXP1 CCR7 ITM2A IFITM3 TPM4 ATP5F1D RPL35A GZMA ATP2B1 CTSC ADD3 APBA2 ENO1 GYPC TSHZ2 PTPN18 ACTN4 HBA2 H2AJ RIN3 SNRPD1 SMIM14 TXN CTSA WSB1 SLC25A37 ATP5MC1 HNRNPL RPS13 PSMB2 ATP1B3 GZMK LCP1 ORMDL3 RTN3 LEF1 FCER1G FAM120A TMEM160 VSIR SPCS3 NDUFA2 RPS7 SUMO2 MAPK1
